Paper: PMC11091103 (part 4 of 4)
Source: Rummagene, which extracts columns of genes from supplementary tables. Genes are given as human symbols even where the study used another organism, and not in the table's order.

Column: 41467_2024_47634_MOESM4_ESM.xlsx-Supplementary_Fig_29c-2nd_stage_search_Pro_Cytosolic
Genes (114): PSIP1, CARM1, MOV10, GPX1, APOBEC3H, CBR1, PDE12, PMM2, G3BP1, SBDS, NUDT5, COPS8, PPP6R2, TRIO, XIAP, NFS1, EIF3B, ELP1, KDM4A, NELFA, UBE2A, TXNRD2, TNPO1, CDC27, CSNK2B, COX19, SPAG5, IGBP1, HARS1, TXNRD1, TPRKB, PHGDH, PUM1, ELOB, STIP1, TFG, PRDX3, STAG1, ORC4, ACTN4, PER1, CDC23, UBA1, KIF23, NQO2, CLP1, EEF1B2, PSMD9, EIF3I, POLR1C, UBE2N, EEF1D, ALDOC, SLBP, SMC3, WDR62, EIF3C, PRMT1, NCBP1, PFDN5, DPP3, NUDC, PSME4, NIT2, GLRX3, DHX8, IFI30, NNMT, BUB3, CAPZB, SNRPD1, TRIP12, ADH5, FAHD1, PPIL4, HDAC7, PABPC4, HDAC1, UBE2I, HSPB1, WBP11, PRDX1, TSR1, SKIC2, ABCD2, SMC1A, BTF3, NOC2L, POLR1G, AHCY, ACACA, MSH6, PRDX5, MAT2B, SKP1, HPRT1, C6orf58, NXF1, MCCC2, PAIP1, MT-CYB, DUT, WRAP53, PUDP, UMPS, MALT1, CTBP2, RRM1, EIF2A, MRI1, HSPB8, SFPQ, CDCA2, MAP1S

Column: 41467_2024_47634_MOESM4_ESM.xlsx-Supplementary_Fig_29c-2nd_stage_search_Tyr_Membrane_Specific
Genes (139): PODXL, CEPT1, TAPBP, PAF1, TTC7A, CPT2, ERP29, HADHA, LARP1, DDX46, GTF2I, UQCRC2, EHD4, HNRNPK, UQCRC1, EMC2, GPD2, DDOST, NOMO2, NUP50, IGF2R, PLOD3, ABCB7, MT-CO1, ALCAM, ANXA6, PIGT, GANAB, CALU, NPTN, ROBO1, RTN3, EGFR, PA2G4, ASPH, HNRNPU, CHERP, COX11, DHX38, CNN2, HSD17B10, RRBP1, SLC1A4, TUFM, PLOD1, VMP1, CLIC1, ECE1, DNER, ATP5PD, SLC25A10, CMC2, SDHA, FOCAD, MUC16, RND3, GNAI3, LRP1, SACM1L, SGPL1, HNRNPL, HFE, MTA2, SQOR, LDLR, TNPO3, TRAP1, FOLR1, QSOX2, TECR, LAS1L, TPR, XRN2, RTN4, FAT1, RPN2, ACSL3, CPSF2, VAT1, CPNE8, GAA, APMAP, TMED7, ANXA3, MUC1, VDAC1, MCM4, ATP6AP2, MYOF, MATR3, GOPC, ANXA2, PON2, TFRC, ACSL4, STOM, ITPR3, TMX4, MET, ACADM, MST1R, ESYT2, UGT8, KTN1, CRIM1, ARF3, EPS8, DSG2, MCM3, CD46, CTSA, PCSK9, ZMPSTE24, HEXB, COX5A, VDAC2, NUCB1, P3H1, HYOU1, ITPR1, GPRC5A, SFXN1, MTCH2, CD55, IPO5, PTGFRN, SAR1A, PDIA3, PPIB, PRPF19, AP3B1, RER1, ACBD3, MCAM, MCU, TMED2, ERMP1, MGST3, HACD3

Column: 41467_2024_47634_MOESM4_ESM.xlsx-Supplementary_Fig_29c-2nd_stage_search_Tyr_Cytosolic
Genes (84): NRDC, CNDP2, PAIP1, CBR1, TXNRD1, PFDN5, ARAF, NFS1, RBBP4, FKBP4, PEBP1, POLR3C, UBA1, KYNU, HPRT1, PABPC4, NIPBL, RBM4, NFAT5, UBR1, ACTN4, PSMD5, CSNK2B, ASNS, SPAG1, ABCD2, AGL, NUDT5, SKP2, NCKAP1, INTS9, TPM3, CCT6A, CDC37, SEPTIN7, NIT2, EIF2A, DHX8, G3BP1, BAG2, SNRPD1, PRMT1, TBCA, TNPO1, RPE, MYH10, NFKB2, PRDX3, RRM1, NUDC, TPM2, DUT, ACACA, GGH, RBBP7, STIP1, NNMT, ELOC, GLYR1, CCDC6, RBMS2, EEF1B2, IVNS1ABP, DPP7, LACTB, HAUS4, EIF3C, CDC23, HERC4, CAPZB, WAPL, PDE12, LTN1, SRP68, DGUOK, ATM, RBBP6, UACA, TXNRD2, OTUB1, CUL5, DCTD, HNRNPD, EIF3J

Column: 41467_2024_47634_MOESM4_ESM.xlsx-Supplementary_Fig_29c-2nd_stage_search_Val_Membrane_Specific
Genes (149): ICAM1, EGFR, MTUS1, VDAC1, IPO5, UQCRC1, NSDHL, PPIB, ECPAS, PA2G4, HNRNPK, DDX46, MCM4, MTX1, MYOF, PDIA3, FUBP3, HPS6, TAP1, PLAUR, COX5A, FAF2, MUC1, CD55, FOLR1, HNRNPU, STOM, TMED7, ILF2, RRBP1, EMC1, NMD3, PLOD1, FAT1, PLOD2, ALDH18A1, MFF, ACADM, ARID2, MATR3, MCAM, DDX50, ASPH, HSPA9, FLOT1, PIGG, RIF1, APOL2, HACL2, NOMO2, TMX4, ROBO1, ERP44, ADAR, MCU, VAPB, RTN4, HSD17B10, ALG1, MANBA, RER1, XAB2, DDX18, MCM3, LMF2, PAF1, PLOD3, LIN7C, ILF3, HADHA, GTF2I, CNN2, ECE1, CHD4, P3H1, RIT1, AP3B1, HYOU1, VASN, BRAT1, CCDC51, GAA, IGF2R, EPPK1, KIFC1, EXOG, NUP50, UQCRC2, TRAP1, PON2, NCEH1, DHRS7, TUFM, SDHA, XRN2, TFRC, ERP29, TECR, GANAB, SRPRB, MTCH2, SFXN1, PTBP1, B3GALT4, EWSR1, ATP5PO, MAIP1, CAP1, MGST1, ACAD9, SAMM50, ITPR1, PPIF, API5, ERO1A, NCLN, MTX2, VDAC2, AQR, KTN1, DDX54, CMC1, ANXA2, GPD2, LRP1, SCRIB, CMC2, CD276, ABCC3, MOB4, MYO1E, ACSL4, MTDH, RPN2, CALU, ESYT1, COX11, MET, HCFC1, NAGPA, FLOT2, ALCAM, ITSN2, HNRNPM, STX7, DDX52, TYRP1, PRPF19, GNL3

Column: 41467_2024_47634_MOESM4_ESM.xlsx-Supplementary_Fig_29c-2nd_stage_search_Val_Cytosolic
Genes (124): CSN2, PARG, HSPB1, RBM4, DAXX, DMAP1, BTF3, ABCD2, SMC2, IFI30, RPA2, SAMD9, SCPEP1, GGH, TPT1, AMPD2, NBN, CDC73, HDAC1, ELOB, TRIM24, PSMD8, CDC27, FAHD1, RRP1B, PCCB, EIF3B, MRE11, MYH10, C6orf58, GLRX3, CUL4B, PGM1, DCAF8, SMC1A, RING1, TUBGCP5, PRPF3, APOBEC3H, UBA3, TXNRD1, ACTN4, SRRM1, ACACA, PHGDH, SPC25, PSIP1, RTCB, IST1, NNMT, HDAC7, RO60, TPRKB, MT-CYB, HTR5A, CAPZB, NUDC, ACOT7, SKP1, CSNK2B, PDXK, BUB1B, REL, CNOT3, DECR1, SKIC2, TXNRD2, PSME4, PPP6R1, NTMT1, RNASE8, EEF1B2, PAIP1, TSR1, OTUB1, GMEB2, UBA1, P3H2, GRWD1, STRAP, LTN1, PABPC4, TNPO1, GFPT1, ASNS, EIF2A, ELP1, UCHL5, PRDX3, SPAG1, GNE, PRDX1, PDCD5, WRAP53, SRP14, AGL, UMPS, KRT7, PPID, CDC23, GRHPR, POGZ, ACOT2, ADH5, KIF23, MRI1, MYL6B, COPS6, G3BP1, PRPS1, STAG1, ALDOC, CCT6A, POLR1G, FDPS, EEF1D, SFPQ, FKBP4, FMNL2, DUT, MAP1S, TRIO, HNRNPD, UBE2A
